Gene lists read by software from the paper's tables and supplementary files (Rummagene). Names were converted to human gene symbols, whatever the organism studied; row order is not kept.

Genes (196): ABHD16A ACTB ACTG1 ADGRG1 AFAP1 AFMID AK1 ANK3 ATAT1 ATP1A3 ATP6V0D1 ATP6V1G1 BASP1 BCL7A BCLAF1 BEX4 BRD7 BRK1 BSCL2 CADM3 CALM1 CARHSP1 CCDC88A CCNI CD24 CD63 CD81 CDC42 CDH2 CDK5R1 CEBPG CFAP298 CFL1 CIAO2B CKB CNN3 COMMD3 COPA CTNNBIP1 CXXC5 DACH1 DBN1 DCTN2 DCX DDAH2 DHRS7 DTD1 DUSP1 DUSP26 DYNC1I2 DYNC1LI2 DYNLRB1 DYNLT1 EBF1 EID1 ELAVL2 ELAVL4 ENAH FAM89B FEZ1 FNBP1L FRMD4A FYN GABARAP GABARAPL2 GAP43 GNAS GNB2 GNG2 GNG3 H3-3A H3-3B HLA-A HOXA7 IER2 IER5L IMPDH1 INA INAFM1 IP6K2 JPT1 JUN JUND KDM5B KLHL35 KRAS LAMTOR5 LBH LURAP1L LYST MAB21L1 MAGED2 MAML3 MAP1B MAP1LC3A MAP1LC3B MAPK8 MARCKS MARCKSL1 MFAP2 MLLT11 MTDH MYL6 NDUFB8 NDUFS5 NEUROD1 NEUROD6 NFIB NHLH1 NHLH2 NICOL1 NOVA2 NUTF2 OCIAD2 PAFAH1B3 PARP1 PBX3 PDAP1 PEBP1 PJA2 PKIA PLPPR1 PNRC1 PODXL2 PPP1R14B PRDX1 PRDX5 PRMT1 PSMA6 PSMD8 PTMA RAB14 RAB2A RAC1 RBFOX2 RBM3 RBP1 RCN2 RHOB RNASEK ROGDI RRAD RTN1 RTN3 S100A6 SCARB2 SCG3 SCRT2 SEMA6A SEPTIN3 SEZ6L SGCB SH3BGRL3 SH3GL2 SHD SHF SIAH1 SLC38A1 SNN SOX11 SOX4 SRP14 SSR4 SSTR2 STMN1 STMN2 STMN4 SUMO1 SUMO2 SVBP TAGLN3 TBCB TERF2IP TLCD3B TLE1 TMCO1 TMEFF1 TMSB10 TMSB15A TMSB4X TOX3 TSPAN17 TSPAN4 TUBA1A TUBB TUBB2A TUBB2B TUBB3 UBC UBE2E3 UBE2I UBXN1 UCHL1 VBP1 YWHAG YWHAZ
Column: 41467_2023_44300_MOESM5_ESM.xlsx-Sheet1-MBEN-Cell_4
Caption: molecular subtype, we generated a signature of 100 marker genes (see Methods) (Supplementary Data **2**)  Supplementary Data 2

Genes (197): ACTB ALMS1 ALYREF ANP32E APOLD1 ARHGAP11A ARL6IP1 ASPM ATAD2 ATAD5 AURKA AURKB BARD1 BIRC5 BRCA1 BRCA2 BUB1 BUB1B BUB3 C21orf58 CBX5 CCDC167 CCNA2 CCNB1 CCNB2 CDC20 CDC25C CDCA3 CDCA4 CDCA5 CDCA8 CDK1 CDKN3 CENPA CENPE CENPF CENPH CENPK CENPM CENPN CENPU CEP55 CEP70 CHEK1 CIP2A CKAP2 CKAP2L CKAP5 CKLF CKS1B CKS2 CLSPN CNIH4 CPAP CYCS DBF4 DDX39A DEK DEPDC1 DIAPH3 DLGAP5 DTYMK DYNC2I2 E2F1 ECT2 EMC9 ESCO2 EZH2 FABP5 FANCA FBXO5 FEN1 FUS G2E3 GAS2L3 GINS2 GMNN GSTP1 GTSE1 H1-10 H1-2 H2AX H2AZ1 H2AZ2 H2BC9 H4C3 HELLS HIRIP3 HJURP HMGB1 HMGB2 HMGB3 HMGN2 HMMR HNRNPA2B1 HNRNPAB HNRNPD HNRNPUL2 IGF2BP3 JADE1 KIF11 KIF14 KIF15 KIF20B KIF22 KIF2C KIFC1 KMT5A KNL1 KNSTRN KPNA2 LDHA LDHB LGALS1 LMNB1 LMNB2 LSM4 LSM5 MAD2L1 MAGOHB MCM3 MIS18BP1 MKI67 MMS22L MNS1 MTAP MXD3 MZT1 MZT2B NASP NCAPD3 NCAPG NCAPG2 NDC80 NMU NSD2 NUCKS1 NUF2 NUSAP1 ODC1 ORC6 PA2G4 PBK PCLAF PCNA PHF19 PHGDH PIF1 PIMREG PLK1 PRC1 PRKDC PRR11 PSIP1 PTTG1 RACGAP1 RAD21 RAD51AP1 RAN RANBP1 RANGAP1 RFC4 RPA3 RRM2 RTKN2 SAC3D1 SGO1 SGO2 SMC1A SMC2 SMC4 SNRPB SPC25 SRSF2 SRSF7 SUPT16H SYNE2 TACC3 TMPO TOP2A TPX2 TRIM59 TTK TUBA1B TUBB TUBB4B TUBB6 TYMS UBE2C UBE2S UBE2T USP1 VIM WEE1 XRCC5 ZGRF1 ZWINT
Column: 41467_2023_44300_MOESM5_ESM.xlsx-Sheet1-MBEN-Cell_5
Caption: molecular subtype, we generated a signature of 100 marker genes (see Methods) (Supplementary Data **2**)  Supplementary Data 2

Genes (195): ACTG1 APC ATP5F1E ATP5MC2 ATP5MC3 ATP5MG ATP5MJ ATP5MK ATP5PF ATP5PO BBLN BTF3 C12orf57 C1orf122 CALM1 CCNI CDK2AP1 CFL1 CHCHD2 CIRBP COMMD6 COPS9 COX4I1 COX6A1 COX6B1 COX7A2 COX7A2L COX7C COXFA4 CST3 DBI DYNLRB1 DYNLT1 EDF1 EEF1A1 EEF1B2 EEF1G EEF2 EIF1 EIF3E EIF3F EIF3G EIF3H EIF3K ELOB FABP7 FAU FIS1 FTH1 FTL GAP43 GAPDH GNAS GNG3 GUK1 H3-3A HINT1 HNRNPA1 IGBP1 LGALS1 MARCKSL1 MGST3 MICOS13 MIF MLLT11 MSRB2 MT-ATP8 MT-ND1 MT-ND2 MT3 MYL6 MYL6B NACA NDUFS5 NICOL1 NME2 OCIAD2 PARK7 PFDN5 PPA1 PPDPF PPP1R14B PRDX2 PRDX5 PRPH PRR5 PTMA PTMS RACK1 RBIS RNASEK RPL10 RPL10A RPL11 RPL12 RPL13 RPL13A RPL14 RPL15 RPL17 RPL18 RPL18A RPL19 RPL21 RPL22 RPL23 RPL23A RPL24 RPL26 RPL27 RPL27A RPL28 RPL29 RPL3 RPL30 RPL31 RPL32 RPL34 RPL35 RPL35A RPL36 RPL36A RPL36AL RPL37 RPL37A RPL38 RPL39 RPL4 RPL41 RPL5 RPL6 RPL7 RPL7A RPL8 RPL9 RPLP0 RPLP1 RPLP2 RPS10 RPS11 RPS12 RPS13 RPS14 RPS15 RPS15A RPS16 RPS18 RPS19 RPS2 RPS20 RPS21 RPS23 RPS24 RPS25 RPS26 RPS27 RPS27A RPS28 RPS29 RPS3 RPS3A RPS4X RPS4Y1 RPS5 RPS6 RPS7 RPS8 RPS9 RPSA S100B SELENOW SH3BGRL3 SLC25A6 SNF8 SRP14 SSR4 STMN1 STMN2 SUMO2 TBCA TCEAL2 TMA7 TMSB10 TMSB4X TOMM7 TP53INP2 TPT1 TTC9B TUBB2B TUBB3 UBA52 UQCR11 UQCRB UQCRH YBX1
Column: 41467_2023_44300_MOESM5_ESM.xlsx-Sheet1-MBEN-Cell_3
Caption: molecular subtype, we generated a signature of 100 marker genes (see Methods) (Supplementary Data **2**)  Supplementary Data 2

Genes (184): AAK1 ABI2 ACAP3 ACIN1 ADAM23 ADGRV1 AFDN AIG1 ANK2 ANK3 ANKRD11 ANKRD36C AP1G1 AP1S2 APC ARL16 ARL17B ATRX ATXN2 BCL7A BICD1 BRSK2 BTG2 C11orf87 CACNA1A CACNA2D1 CAMK2N2 CAPZA2 CCDC136 CCNL2 CD46 CDK13 CDK6 CECR2 CLK1 CLSTN2 CMC2 CNOT2 CNTN2 CPLANE1 DACH1 DDX1 DDX6 DHX15 DHX36 DIP2A DMTF1 DPF3 DUSP8 EIF5B ELAVL3 ELP4 EPB41L4B ERBB4 FLNA FNBP1 FNBP4 FXR1 GNAI1 GOLGA8A GOLGA8B GP1BB GPR137C GRIA2 GRIA4 GRIK2 GSN HELZ HIVEP3 HNRNPU IDH3B KANSL1 KAT6A KIDINS220 KIF1B KIF21A KMT2E LMTK1 LRPPRC LRRC4B LRRC7 LUC7L3 MAP4 MAP4K4 MAPK10 MED13 MED17 MEIS2 MSI2 MSRA MT-ATP6 MT-CO1 MT-CO2 MT-CO3 MT-CYB MT-ND1 MT-ND2 MT-ND3 MT-ND4 MXI1 MYO16 MYT1 MYT1L NAIP NASP NAV3 NCOR1 NFIA NFIX NOVA1 NRXN1 OPRM1 PANK3 PCM1 PCNX1 PCNX4 PDCD6 PDE3B PDE4B PKD1 PLCG2 PLXNA3 POLR2J3 PRKCB PRPF40A PRPSAP1 PTPRD PURB RBBP4 RBBP6 RBM39 RBM4 RBM5 RBPJ RC3H1 ROBO1 ROBO2 RTF1 SACS SBF2 SBNO1 SEC31A SEMA6D SLC22A17 SLC39A10 SMAD4 SNRNP200 SPAG9 SPTBN4 SRGAP3 SRSF11 SRSF4 SSBP2 STUB1 SUN1 TCF25 TCF4 TEAD1 THSD7A TMEM181 TNPO1 TOP1 TRA2B TRIM33 TRIO TSHZ2 TUT4 TXNIP UBR3 UNC13C URI1 VEZT WDR33 WNK1 WSB1 ZBTB20 ZC2HC1A ZEB2 ZFAND5 ZNF117 ZNF138 ZNF207 ZNF521 ZNF891
Column: 41467_2023_44300_MOESM5_ESM.xlsx-Sheet1-MBEN-Cell_0
Caption: molecular subtype, we generated a signature of 100 marker genes (see Methods) (Supplementary Data **2**)  Supplementary Data 2

Genes (187): ABLIM1 ACAP3 ACSL6 ADAM11 ADGRB2 AGAP2 ALS2 ANK2 ANXA11 APBB1 ARFGEF3 ARPP21 ATOSA ATP1A1 ATP1B1 ATP1B2 ATP2B2 CA11 CABIN1 CACNA1A CACNA1E CACNB4 CADM1 CADPS2 CAMK2B CAMKK2 CBLN1 CBLN3 CCDC144A CDH18 CDH22 CELF1 CELF4 CFLAR CHGB CHL1 CLSTN3 CNTN1 COL27A1 CREB5 CYP26B1 DENND11 DGKG DHDDS DKK3 DLGAP1 DMD DNM1 DOC2A DTNA EEF1A2 EPB41 ETV1 FAT2 FAT3 FBXW7 FGFR1 FRY FSTL5 GABRA4 GABRB1 GABRD GALNT9 GFOD1 GOLGA7B GOLGA8B GP1BB GPM6A GPR158 GRAMD1B GRID2 GRIN2C GRM1 GRM4 HECTD4 IGSF9B IL16 IQSEC3 ITM2B JARID2 KCNA1 KCNC1 KCNH8 KCNIP2 KCNK1 KCNK12 KCTD2 KLF9 KLHL3 LDLRAP1 LGI1 LHFPL6 LONRF2 LRP1B LRRC3B LUC7L3 MAPRE2 MCAM MEF2A MFGE8 MICAL2 MMP24 MON2 MT-ATP6 MT-CO1 MT-CO2 MT-CYB MT-ND5 MTCL1 MTCL2 MYO10 MYO5A NEB NEBL NETO2 NFASC NPTX1 NRXN1 NRXN2 NRXN3 OLFM1 PATJ PCDH9 PCLO PCSK7 PDE4DIP PEAK1 PGP PHYHIP PIAS2 PKD1 PKIB PLA2G4B PLXNA2 PPFIA4 PPP2R1B PPP3CA PRKACB PTCHD1 RAB3IP RAPGEF5 RBFOX3 RIMS1 RYR2 SCG2 SCN2A SCRN1 SEL1L3 SEPTIN8 SGIP1 SLC16A7 SLC17A7 SLC8A2 SLITRK4 SMIM13 SNAP25 SPOCK1 SRGAP2 SRRM3 SRRM4 ST3GAL5 STXBP1 SV2A SYBU SYNE1 SYT1 SYT12 SYT4 TENM1 TIAM1 TMEFF2 TMEM163 TNK2 TNR TRABD2A TRIM9 TRMT9B TSPAN7 TSPAN9 TSPOAP1 TTC39B TYRO3 UNC13A UNC80 VSNL1 XKR6 ZNF385D
Column: 41467_2023_44300_MOESM5_ESM.xlsx-Sheet1-MBEN-Cell_1
Caption: molecular subtype, we generated a signature of 100 marker genes (see Methods) (Supplementary Data **2**)  Supplementary Data 2

Genes (194): ACTB ACTG1 AEBP1 AMER2 APOD ARC B2M BGN C12orf57 C1orf56 CAMKV CCN2 CD63 CD81 CFH CIRBP COL1A1 COL1A2 COL3A1 COL4A1 COL4A2 COL6A2 COL6A3 CRACR2B CRIP1 CRIP2 CSKMT DBI DCN DDX17 EEF1A1 EEF1B2 EEF1G EEF2 EGR1 EIF1 ELN F3 FABP7 FAU FLT4 FN1 FSTL1 FTH1 GABARAP GAPDH GLUL GSTP1 H1-0 H1-10 H2AZ1 H3-3A H3-3B HES6 HMGN2 HNRNPA1 HSD11B2 HSP90AB1 HSPA1A HSPA1B IDUA IFITM3 IGFBP2 IGFBP5 IGFBP7 IGFBPL1 ITIH5 KIF26A KRT19 LAMA2 LAMC3 LCNL1 LGALS1 LRMDA LTBP4 LTC4S MARCKS MARCKSL1 METRN MFAP4 MGP MIMS2 MT-ATP6 MT-CO2 MT-CO3 MT-ND1 MT-ND3 MT-ND4 MT2A MYL6 MYO7A MYRF NID1 NOP53 PLCG2 PRELP PTGDS PTMA RACK1 RASD1 RHOB RPL10 RPL10A RPL11 RPL12 RPL13 RPL13A RPL15 RPL17 RPL18 RPL18A RPL19 RPL21 RPL22 RPL23 RPL23A RPL24 RPL26 RPL27 RPL27A RPL28 RPL29 RPL3 RPL30 RPL32 RPL34 RPL35 RPL35A RPL36 RPL36A RPL37 RPL37A RPL38 RPL39 RPL4 RPL41 RPL5 RPL6 RPL7 RPL7A RPL8 RPL9 RPLP0 RPLP1 RPLP2 RPS10 RPS11 RPS12 RPS13 RPS14 RPS15 RPS15A RPS16 RPS17 RPS18 RPS19 RPS2 RPS20 RPS21 RPS23 RPS24 RPS25 RPS27 RPS27A RPS28 RPS29 RPS3 RPS3A RPS4X RPS5 RPS6 RPS7 RPS8 RPS9 RPSA SERF2 SERPINF1 SLC25A6 SLC29A1 SOX2 SPARC SPARCL1 SPHK1 STMN1 TMSB10 TMSB4X TPT1 TUBA1A TUBA1B TUBB UBA52 UBB VIM ZFP36L1
Column: 41467_2023_44300_MOESM5_ESM.xlsx-Sheet1-MBEN-Nuc_Ribosomal
Caption: molecular subtype, we generated a signature of 100 marker genes (see Methods) (Supplementary Data **2**)  Supplementary Data 2

Genes (163): ABTB3 ADAMTS6 ADARB2 ADGRA3 ADGRV1 AKAP13 AKAP6 ALDH1A3 ANKRD6 APP AUTS2 BAZ2B BBS9 BCL11A BCL2 BOC CARMIL1 CATSPERT CBFA2T2 CCND1 CCSER2 CDK6 CEP162 CHD6 CHD7 CLIP2 CLMP CNTLN COL25A1 COL4A5 CRACD CRPPA CRYBG3 CYYR1 DAAM1 DCC DLG2 DNAH7 DOCK1 DYNC2H1 EHMT1 EP400 ETV6 EXOC2 EYA1 FAP FARS2 FLRT2 FRYL GAB1 GAK GFRA1 GLI2 GOLGA6L7 GOLM1 GRIA3 GRID1 GRIK3 GRK3 GSE1 HHIP HIF3A HIVEP3 HS3ST5 HYDIN IGSF11 IMMP2L ITGA6 KALRN KCNMA1 KLF12 L3MBTL4 LPP MAML2 MAN2A1 MAP2K6 MAPK10 MCC MEGF6 MEIS2 MIPOL1 MKRN3 MRAP2 MSI2 MYO16 NCAM1 NDST3 NDUFA10 NTN1 NTRK3 PACRG PARD3 PBX1 PCBP3 PCNT PDE5A PDGFC PDIA5 PDLIM3 PDZRN4 PLCH1 PLCXD3 PLEKHG5 POU6F2 PPP2R2C PRELID2 PREX1 PRKD1 PRKN PRLR PRPSAP1 PTCH1 PTCH2 PTPRK PTPRS RAD51B RAP1GAP2 RASGEF1B RERE RFTN2 RHOJ RNF130 RNF220 ROR1 ROR2 RPH3A SDC2 SETBP1 SEZ6L SFRP1 SH3BGRL SHROOM2 SLC8B1 SLCO2B1 SMARCC1 SNTG2 SORCS2 SPATA16 SPNS2 SRGAP1 ST6GAL1 STARD13 STK3 STXBP5L TBC1D14 TENM3 TEX9 TMEM108 TMEM131L TMEM179 TNFRSF25 TRIO TRPM3 TRPS1 TTC28 TWIST2 UBASH3B ULK4 VSTM4 WRN XYLT1 ZBTB20 ZEB1
Column: 41467_2023_44300_MOESM5_ESM.xlsx-Sheet1-MBEN-Nuc_GCP-SHH
Caption: molecular subtype, we generated a signature of 100 marker genes (see Methods) (Supplementary Data **2**)  Supplementary Data 2

Genes (186): ABCC8 ABLIM1 ADAMTS18 ADAMTSL1 ADAMTSL3 ADGRL3 AFF3 AKAP12 ANK3 ANKS1B ARPP21 ASTN1 ASTN2 ATP2B2 ATP8A2 BRINP1 BRINP3 CA10 CACNA1C CACNA1E CADM2 CADPS2 CDH18 CDHR3 CELF2 CELF4 CEMIP CFAP161 CFAP299 CHL1 CHRM3 CNTN1 CNTN5 CNTNAP2 COL27A1 CSMD2 DIP2B DNM3 DOCK3 DOCK4 DOK6 DPF3 DSCAM DSCAML1 ELMO1 EPB41L3 EPB41L4A EPHB1 EPS8 ERBB4 ERC1 ERC2 FGF12 FNBP1 FRMPD4 FRY FSTL5 GABBR2 GALNT18 GALNTL6 GLCE GLRA2 GOLGA8B GPHN GPR158 GRIK2 GRIN2B GRM1 GRM4 GUCY1A2 HCN1 HECW1 HEG1 HIVEP3 HS3ST4 IGF2BP2 IGSF21 IL16 IL1RAPL1 IQGAP2 KAZN KCNC1 KCND3 KCNIP3 KCNIP4 KCNJ3 KCNK9 KCNN2 KCP KIAA1549L KIF26B KLHL29 LARGE1 LDLRAD4 LIN7A LRP1B LRRC4C LRRN2 LRRTM3 LSAMP MAPT MCTP1 MDGA1 MMP24 MSRA MTSS1 MTUS2 NAV1 NAV3 NCAM2 NECTIN3 NEURL1 NHSL2 NKAIN2 NOL4L NRG1 NRXN1 NRXN3 NSG2 NTM OPRM1 OXR1 PCDH9 PCLO PDE1A PDE4B PDE4D PELI2 PLCB1 PLCB4 PLPP4 PPP1R14C PPP3CA PRICKLE1 PRKCB PTPRZ1 RBFOX3 RELN RGS7 RIMS1 RNF144A RORA RUNX1T1 RYR2 SAMD12 SEZ6 SGIP1 SGK1 SGSM1 SHANK2 SHROOM3 SLC35F3 SLC35F4 SLC36A1 SLC4A10 SLC8A3 SORBS1 SPHKAP SRGAP3 SSTR2 SV2B SVEP1 SYN2 SYNE1 SYT2 TAFA5 TENM1 TLL1 TMEFF2 TMEM132B TMEM178A TMEM63C TMOD1 TMTC2 TRIM9 TSPOAP1 TTC7B ZFPM2 ZFYVE28 ZMAT4 ZNF385B ZNF385D ZNF521 ZNF804A ZNF804B ZSWIM5
Column: 41467_2023_44300_MOESM5_ESM.xlsx-Sheet1-MBEN-Nuc_GN-Migrating
Caption: molecular subtype, we generated a signature of 100 marker genes (see Methods) (Supplementary Data **2**)  Supplementary Data 2

Genes (189): ABLIM1 ABLIM2 ACSL6 ADAM22 ADAMTS16 AFAP1L2 AK4 ALS2 APBA1 ARFGEF3 ARHGAP22 ARHGAP24 ARHGAP26 ARHGAP29 ARPP21 ATP1B1 ATP2B2 C8orf34 CACNA1E CACNB4 CADM2 CADPS2 CALN1 CAMK2B CCDC85A CDH12 CDH18 CDH23 CFLAR CHRM2 CHRNA6 CNTN4 CNTNAP2 COBL COL27A1 CPEB3 CREB5 DAB1 DAB2IP DGKG DLGAP2 DNM1 DNM3 DOCK3 DYNC1I1 EML6 ENDOD1 EPB41 ETV1 FAM135B FAM163A FAT2 FGF12 FGFR1 FSTL5 GABBR2 GABRA4 GABRA6 GABRB1 GABRB2 GABRD GALNT13 GALNT17 GCNT1 GDAP1 GFOD1 GOLGA7B GPR158 GRAMD1B GRID2 GRM1 GRM4 HIP1 HS3ST1 HSPA12A ICA1 IGSF21 IQCJ-SCHIP1 JAK1 JARID2 JAZF1 JPH1 KCNC1 KCNH1 KCNH8 KCNIP4 KCNJ3 KCNK1 KCNN2 KCNQ3 KCTD8 KDM4C KHDRBS2 KLHL3 LDLRAP1 LGI1 LINGO2 LRP1B LRRC3B MAN1C1 MGAT5 MICAL2 MPP7 MYO10 MYRIP NCKAP5 NEB NEBL NEURL1 NIPAL3 NPAS2 NPNT NRG2 NRG3 NRXN2 OLFM1 OSBPL6 OXR1 PAPPA PATJ PCLO PDE10A PDE1A PDE4B PDE4DIP PGCKA1 PHYHIP PKIB PLCL1 PLD5 PLXNA2 POLB PPARGC1B PPFIA4 PRAG1 PRR16 PRUNE2 PTK2B R3HDM1 RABGAP1L RALGPS2 RAPGEF4 RAPGEF5 RCAN2 RELL1 RGS7 RIMS1 RYR2 SAMD12 SCN2A SEL1L3 SEMA5A SGPP2 SLC1A1 SLC36A1 SLC4A10 SLC60A1 SNTG1 SORCS1 SORCS3 SPHKAP SPOCK1 SPON1 SPON2 SRGAP2 STIM1 SYN2 SYNE1 SYT9 TLL1 TMEFF2 TMEM163 TMEM178A TMOD1 TNR TRABD2A TRMT9B TSPAN15 TTC39B TTLL11 UNC80 VSNL1 VWC2 XKR6 ZDHHC11 ZFPM2 ZFYVE28 ZNF385B ZNF385D
Column: 41467_2023_44300_MOESM5_ESM.xlsx-Sheet1-MBEN-Nuc_GN-Postmigratory
Caption: molecular subtype, we generated a signature of 100 marker genes (see Methods) (Supplementary Data **2**)  Supplementary Data 2

Genes (182): ACVR2A ADGRD2 ADGRL2 ADGRL3 AFAP1 AFF3 AKAP6 ANK3 APC APP ASIC1 ASTN2 ASXL3 BACH2 BASP1 BAZ2B BICD1 BMPR2 BRINP1 CACNA2D1 CADPS CALD1 CAMK4 CARMIL1 CASK CCDC146 CCSER2 CDKAL1 CECR2 CELF2 CERKL CHD7 CLSTN2 CNR1 CNTN5 CNTNAP5 COL11A1 CRACD CTIF CTNNA2 CTNND2 CYYR1 DACH1 DCDC1 DCLK1 DCT DCX DNER DOCK4 DPP6 DPY19L3 DPYD DTNA EBF1 EBF3 EDIL3 EFNA5 ELAVL2 ELAVL4 ENOX1 EPB41L4A ERBB4 ERC2 ESRRG EYA2 FBXL7 FGF13 FNBP1L FRMD4A FRMD5 FSTL4 FYN GABRB3 GALNT18 GALNTL6 GAP43 GNA14 GNAQ GPM6A GRIA2 GRIA4 GRIK2 GRIN2B GRIP1 HECW1 IGF1R KALRN KANSL1 KCNB2 KCND2 KIF1B KIF21B KIF5C KLF12 KLF7 KLHL29 LDLRAD4 LRRC7 LYST MAML3 MAP1B MAP2 MAP4K4 MAP6 MLLT3 MSI2 MYO16 MYO1B MYT1L NCALD NCAM1 NCAM2 NDST4 NELL2 NFIA NFIB NKAIN1 NLN NRG1 NRXN1 NYAP2 PAK3 PAM PARM1 PBX3 PDE1C PDZRN3 PELI2 PHF20L1 PLPPR1 PLXDC2 PPFIA2 PRICKLE1 PRICKLE2 PRKCB PRKG2 PTPRD PTPRN2 PTPRS RALGAPA2 RELN RERE RIN2 RNF24 ROBO2 RTN1 RYR3 SCARB2 SDK1 SEMA6A SEMA6D SETBP1 SEZ6L SGCD SH3GL2 SHISA6 SLC17A6 SLC24A3 SOX11 SOX4 SOX5 SPATA13 ST18 ST6GAL1 STMN2 SYN3 TAFA1 TBC1D9 TCF12 THSD7A TMEFF1 TMTC2 TOX TOX3 TSHR TSHZ2 TSPAN18 UNC5C XKR4 ZC2HC1A ZNF608 ZNF704
Column: 41467_2023_44300_MOESM5_ESM.xlsx-Sheet1-MBEN-Nuc_GN-Premigratory
Caption: molecular subtype, we generated a signature of 100 marker genes (see Methods) (Supplementary Data **2**)  Supplementary Data 2

Genes (190): AFG2A AGBL4 AIM2 ANLN ANO6 APOLD1 ARHGAP11A ARHGAP11B ARHGAP19 ARHGEF26 ASPM ATAD2 AUTS2 BARD1 BICC1 BLM BOC BRCA2 BUB1 BUB1B C5orf34 CCDC14 CCDC15 CCDC150 CCDC18 CDC25C CDCA2 CDCA8 CDK1 CENPE CENPF CENPK CENPO CENPP CENPU CEP128 CEP135 CEP152 CEP55 CHEK1 CIP2A CIT CKAP2 CKAP2L CLSPN CNTLN CPAP DBF4 DDX11 DEPDC1 DEPDC1B DIAPH3 DLGAP5 DNA2 DTL E2F7 ECT2 ESCO2 ESPL1 EXO1 EZH2 FAM111B FANCC FANCD2 FANCI FANCL FBXL7 FBXO43 FLRT2 FOXN4 GAS2L3 GEN1 GLI2 GLYATL2 GMNN GPC6 HELLS HJURP HMGB2 HMMR INCENP IQGAP3 ITGB3BP KIF11 KIF14 KIF15 KIF18A KIF20B KIF23 KIF24 KIF2C KIFC1 KNL1 KNTC1 LHFPL3 LMNB1 LYPD6 MAN2A1 MASTL MCM10 MCUB MELK MIS18BP1 MKI67 MMS22L MND1 MSH5 MXD3 MYBL1 MYO3A NCAPD2 NCAPD3 NCAPG NCAPG2 NCAPH NDE1 NEIL3 NEMP1 NEURL1B NMU NSD2 NUF2 NUSAP1 NXPH2 OIP5 PARD3 PARPBP PBK PCLAF PDE8A PKP4 PLCH1 PLEKHA7 PLK4 POC1A POLA2 POLE POLE2 POLQ PRC1 PRDM5 PRIM2 PTPRG PTPRK RACGAP1 RAD18 RAD51 RAD51AP1 RAD51B RAD54B RANBP17 RFC3 RNF220 RRM2 RTKN2 SCLT1 SGO1 SGO2 SIMC1 SKA3 SMC2 SMC4 SMOC1 SPC25 STIL STK3 SYNE2 TACC3 TBC1D1 TBC1D31 TCERG1L TEAD1 TEX15 TICRR TMEM108 TMPO TTF2 TTK UBASH3B UTRN VRK1 WDHD1 WDPCP WDR76 XRCC2 ZEB1 ZGRF1 ZNF367 ZNF732 ZRANB3
Column: 41467_2023_44300_MOESM5_ESM.xlsx-Sheet1-MBEN-Nuc_GCP-Cycling
Caption: molecular subtype, we generated a signature of 100 marker genes (see Methods) (Supplementary Data **2**)  Supplementary Data 2

Genes (198): AAR2 ACTL6B ACVR1 ADARB1 ADCY1 AKAP9 ALDH1L2 ALDOA ANKRD12 ANKS1B APBB1 APLP1 ARL6IP5 ARMC8 ARPP21 ATOSB ATP1A3 ATP1B2 ATP2B1 ATP6V0B ATP6V1E1 ATXN7L3B B4GALNT1 B4GALT2 BDH1 BTBD3 C1QTNF4 CADM2 CADM3 CADPS2 CALM1 CAMK2D CAMK4 CD47 CELF4 CERS4 CIC CKB CNTN1 COL12A1 CPE CPLX1 CRTC1 CSMD2 CTDSPL DCX DIRAS2 DISP2 DNER DPYSL3 DPYSL5 DSCAM DUSP26 ELMO1 EMC1 EPHB1 FABP3 FAM124A FAT2 GABBR1 GABBR2 GAP43 GMIP GNG2 GNG3 GPM6A GRIA2 GRIN1 GRIN2B GRM1 HECW1 HIVEP3 HMGCS1 HYCC2 IDH1 IL16 IRF2BPL JARID2 JPH4 KCNA1 KCND2 KCNJ3 KCNK1 KCNK2 L1CAM LBH LGMN LHFPL6 LRP1B LRPAP1 LRRTM3 LSAMP LTBP4 LUZP2 LY6H MAP1B MAPK10 MAPT MARCKS MBNL2 MEIS3 MINDY2 MLLT11 MOCS2 MRPS35 MTSS1 NAP1L3 NCAM1 NCS1 NDST4 NELL2 NEUROD2 NFIB NOS1AP NPDC1 NR4A2 NRG2 NRXN1 NRXN2 NTM OPCML PAK5 PCDH9 PCP4 PCSK1N PDE4D PIGC PLXNA2 PMM1 PPM1H PPP1R14C PPP3CA PRKCB PRKCE PRKCZ PRMT2 PRRC2B RAB11A RAB3A RAB3C RAB4A RBFOX3 ROCK2 RTN1 RUNX1T1 RUSC1 SEC62 SELENOP SERINC1 SERPING1 SEZ6 SFXN3 SH3GL2 SHKBP1 SLC25A4 SLC45A1 SLC4A4 SMARCA1 SNAP25 SNAP91 SNCA SNRPN SNX10 SPRYD3 ST18 STMN2 STMN3 STMN4 STX1B STX7 SV2A SYNGR3 SYNPR SYT4 SYT7 TAGLN3 TANC2 TBKBP1 TENM1 THRA TMOD1 TRIM62 TSC22D1 TSPAN4 TTC3 TUBA1A TUBB2A TUBB2B VLDLR WDR81 WSCD2 YWHAG ZBTB18 ZCCHC17 ZFC3H1 ZFPM2 ZIC1 ZMAT4
Column: 41467_2023_44300_MOESM5_ESM.xlsx-Sheet1-Mouse_GN-Migrating
Caption: molecular subtype, we generated a signature of 100 marker genes (see Methods) (Supplementary Data **2**)  Supplementary Data 2

Genes (200): ANLN ANP32B ANP32E ARHGAP11A ASF1B ASPM AURKA AURKB BANF1 BIRC5 BLM BORA BUB1 BUB1B BUB3 CCDC34 CCNA2 CCNB1 CCNB2 CCNF CCNG2 CDC20 CDC25B CDC25C CDCA2 CDCA3 CDCA8 CDK1 CDK5RAP2 CDKN2C CDKN2D CENPA CENPE CENPF CENPK CENPL CENPM CENPN CENPP CENPQ CENPW CEP55 CEP89 CKAP2 CKAP2L CKAP5 CKS1B CKS2 CMC2 CNIH4 CNTRL CYP39A1 DBF4 DCTPP1 DEK DIAPH3 DLGAP5 DNAJC9 DUT DYNLL1 ECT2 ESCO2 EXOSC8 EZH2 FBXO5 FZR1 G2E3 GAS2L3 GJC1 GMNN GPSM2 H1-4 H1-5 H2AC8 H2AX H2AZ1 H2AZ2 H3-3B H4C9 HIRIP3 HJURP HMGB1 HMGB2 HMGB3 HMGN1 HMGN2 HMGN5 HMMR HNRNPA3 HNRNPU HNRNPUL1 IDH2 INCENP INSM1 ITGB3BP KIF11 KIF14 KIF15 KIF18A KIF20A KIF20B KIF22 KIF23 KIF2C KIFC1 KNL1 KNSTRN KPNA2 LBR LDLRAD3 LIMS1 LMNB1 LMNB2 LSM2 LSM8 MACROH2A1 MAD2L1 MELK MIS18A MIS18BP1 MKI67 MNS1 MXD3 NASP NCAPD2 NCAPD3 NCAPG NCAPH NDC80 NDE1 NEIL3 NEK2 NPM3 NUCKS1 NUDCD2 NUF2 NUP37 NUSAP1 OXCT1 PBK PIF1 PIMREG PLK1 PLK4 PPIA PPWD1 PRC1 PRR11 PSIP1 PSRC1 RACGAP1 RAD21 RAD51AP1 RAN RANGAP1 RAP1A RBBP7 RNASEH2C RNF26 RRM1 RRM2 RTKN2 SACK1D SAE1 SAPCD2 SAXO6 SEPHS1 SGO1 SHCBP1 SKA1 SKA2 SMC1A SMC2 SMC4 SMC6 SMCHD1 SNRPB SPC24 SPC25 SPDL1 STK17B STMN1 TACC3 TIPIN TMPO TOP2A TPM4 TPX2 TROAP TTK TUBA1B TUBA1C TUBB4B TYMS UBALD2 UBE2C UBE2T USP1 WEE1 ZEB2
Column: 41467_2023_44300_MOESM5_ESM.xlsx-Sheet1-Mouse_GCP-Cycling
Caption: molecular subtype, we generated a signature of 100 marker genes (see Methods) (Supplementary Data **2**)  Supplementary Data 2

Genes (198): ABL1 ACBD5 ACTB AMN1 ANAPC10 ANKIB1 AP1AR APLP1 ARRDC4 ASB7 ATP6V0B B3GALT2 BASP1 BCL2L1 BMS1 BRD2 BSDC1 CACNA2D1 CALD1 CALR CASP6 CBFA2T2 CCT8 CDK5R1 CELF2 CEMIP CFL1 CHCHD7 CHD6 CIAO2B CKB CLIC1 CLIP3 CLTA CMC1 CNTN2 COG7 COPE COPS9 COX7A2L CREBZF DBN1 DCAF12 DCX DDAH2 DDIT3 DDIT4 DDX31 DNAJB9 DPYSL3 EBF1 EBF3 EEF2 ELAVL2 EMC2 ENC1 FAIM FAM107B FAM229B FBXL18 FBXL20 FBXO8 FSCN1 GADD45A GAP43 GGT7 GPM6B GPRASP2 GSK3B HCFC1R1 HMGCL HSP90AB1 HSPA8 IGFBPL1 IGSF8 ITM2B ITPKB KDM7A KIF3A KIF5C KLF7 KPTN KYAT1 L3MBTL4 LCMT1 LHX1 LIMK2 LRRC42 LSP1 MACROH2A2 MAP1LC3A MAP1LC3B MARCKSL1 MECP2 METAP1D METTL21A MFSD6 MIDN MLLT11 MLXIP MMP14 MMS19 MTCH1 MTF2 MTUS1 MVD NECAB3 NFX1 NHLH1 NHLH2 NNAT NOVA2 NPC2 NXPE3 OSBPL9 PARD6A PARD6G PARP6 PCSK7 PDE1C PDLIM7 PDSS2 PDZRN3 PELI2 PIK3IP1 PIN4 PISD PLBD2 PLCH2 POLB PPIB PPP1R14C PRXL2B RAB3A RASL11B RDH11 RINT1 RMND1 RPGR RPS6 RPS7 RPS9 RSRP1 RTN1 SCMH1 SCRN1 SDCBP SEC62 SEMA4G SEMA6A SGSM3 SGTA SH3BGRL3 SHF SIRT7 SLC25A12 SLC25A20 SLC38A9 SMOX SNAPC5 SOX11 SOX4 SPINT2 SRRM4 ST6GALNAC4 STK40 STMN2 STMN4 STXBP1 SUMO1 TAB3 TALDO1 TEX14 TMEM160 TMEM82 TMSB10 TOMM40L TRADD TRAFD1 TRAK1 TTC3 TTC39B TUBA1A TUBB2B TULP4 TXNDC17 UBE2B UBE2H UCHL1 VIM WDR53 WDR6 ZBTB40 ZBTB41 ZFYVE19 ZHX2 ZHX3 ZSWIM5
Column: 41467_2023_44300_MOESM5_ESM.xlsx-Sheet1-Mouse_GN-Premigratory
Caption: molecular subtype, we generated a signature of 100 marker genes (see Methods) (Supplementary Data **2**)  Supplementary Data 2

Genes (200): ABHD6 ACP6 ALKBH2 APEX2 ARMCX3 ASNSD1 ATIC ATOH1 ATPAF2 BCL2L13 BID C1QBP CCND2 CD27 CD63 CDC26 CDCA7 CDT1 CHEK1 COL6A3 CXXC1 DBI DESI2 DNAJC2 DOP1A DTX3L ECHDC1 EEF1A1 EIF2A EIF2S1 ENTPD7 EPHA7 ERMN EWSR1 EXOSC5 FANCL FASTKD3 FUCA1 G3BP1 GFAP GFER GINS2 GLMN GTF2F2 HELLS HEY1 HNRNPF HSPE1 HYAL2 ID3 IFT74 IGDCC3 IMPDH2 ITGB8 KIF13B KLF10 KYAT3 LLPH LONP1 LPAR4 LRRC14 LRRC8B LRRK1 LTV1 LYPLAL1 MANEAL MCM2 MCM3 MCM5 MCM6 MCM7 MFAP4 MGARP MIMS2 MSRB2 MTFP1 MYBL2 NACA NAXD NDUFA12 NDUFA13 NDUFS8 NFE2L1 NHP2 NMNAT1 NPM1 NSFL1C NT5C3B OSCP1 PARD3 PARK7 PCNA PGLS PIGH PKN2 POLE2 POLR1A POP1 PPAT PPFIBP1 PPID PPP1R14A PPP2R5A PRCP PRDX1 PRODH PRPF40B PSD PTGFRN PTMA PUS1 RPA1 RPA2 RPA3 RPGRIP1L RPL10 RPL10A RPL11 RPL12 RPL13 RPL14 RPL18 RPL19 RPL22 RPL22L1 RPL23 RPL23A RPL24 RPL28 RPL3 RPL31 RPL32 RPL34 RPL35 RPL35A RPL36A RPL37 RPL37A RPL38 RPL4 RPL41 RPL6 RPL7A RPL8 RPL9 RPLP0 RPLP1 RPLP2 RPS10 RPS11 RPS12 RPS13 RPS14 RPS15 RPS17 RPS18 RPS19 RPS2 RPS20 RPS23 RPS25 RPS26 RPS27A RPS29 RPS3 RPS4X RPS5 RPS6 RPS9 RPSA RRS1 RUVBL2 SERTAD4 SFRP1 SGMS1 SH3BGRL2 SHC1 SIVA1 SLC16A1 SLC1A2 SLC2A1 SPIDR SREBF1 SRSF7 SSR3 TAF1D TBATA TCF19 TEAD2 TLE1 TMEM107 TNFAIP8 TPT1 TRUB1 TSACC UNG USP51 YPEL1 ZBTB1 ZFP36L1
Column: 41467_2023_44300_MOESM5_ESM.xlsx-Sheet1-Mouse_GCP
Caption: molecular subtype, we generated a signature of 100 marker genes (see Methods) (Supplementary Data **2**)  Supplementary Data 2

Genes (199): ACAP3 ACBD4 ACSL6 ACTR5 ADCY9 AEN AFAP1L2 ANKRD6 ANO3 APH1B ARRB1 ATG2A BCL2L15 BHLHE41 BTBD3 BTBD7 CACNA2D2 CACNA2D3 CALB1 CALB2 CALY CAMK2B CAMK4 CAMKK1 CAMKK2 CCDC63 CCDC85B CDH22 CDYL2 CEND1 CERCAM CHCHD10 CHN2 CNTN5 CORO2A CPEB2 CRTAM CSF2RA CYB5R1 DGAT1 DGKG DIRAS2 DLC1 DPP7 ECHDC3 EEPD1 ENO2 EPHA5 EPHX4 EPS8 FAIM2 FASTK FAT3 FBXL17 FBXO27 FBXO42 FCSK FEM1A FGF14 FMNL1 FRRS1L GABRB1 GABRB2 GALNT15 GALNT16 GCC1 GLT8D2 GMPPA GMPR GRIK5 GRIN2C HABP4 HACL2 HEXIM2 HPCAL4 HPS1 HSPB6 HSPBP1 IFITM10 IL23A INPP5J JMJD4 JPH3 KANK2 KAZN KCNA1 KCNAB3 KCNIP4 KCNK3 KLF2 KLF8 KLHL18 KLHL5 KRT222 KSR2 LARS2 LCK LDOC1 LENG9 LPO LRRK2 LRSAM1 LURAP1 MAST3 MCTP1 MGAT5 MPG MT3 MTMR1 MYBPC3 NACC2 NALCN NCALD NDRG3 NHSL2 NIPAL3 NKIRAS1 NOS3 NRBF2 PCP4L1 PDK2 PGAM1 PGC PHEX PHYHIPL PIANP PIGL PITPNM1 PLEKHM1 PLXNA1 POFUT4 PPP1R1B PRKN PSD2 PTGES2 RAB5A RAB9B RANBP6 RAP1GAP RAPGEF2 RAPGEF4 RELL2 RGL3 RGS8 RIMS4 RPH3A RPS6KA1 SCAP SCN2B SCO2 SEZ6 SIDT1 SIRAL1 SLC17A7 SLC35G2 SLC7A4 SLCO2A1 SLIT2 SMIM19 SNCB ST8SIA3 STX1B STXBP2 SYBU SYN1 SYT2 TCERG1L TEKT2 TGFBR3 THEM6 THRSP THSD4 TMEM108 TMEM117 TMEM176A TMEM51 TMEM59L TMEM63C TMEM86A TNFAIP6 TRMU TRNP1 TSPAN7 TSPAN9 TTC16 TTC39C TTLL11 TTLL7 ULK2 UNC13C UST VCL VSNL1 WDR41 WSCD2 YJEFN3 ZDHHC12 ZMYM3 ZSWIM4
Column: 41467_2023_44300_MOESM5_ESM.xlsx-Sheet1-Mouse_GN-Postmigratory
Caption: molecular subtype, we generated a signature of 100 marker genes (see Methods) (Supplementary Data **2**)  Supplementary Data 2

Paper: PMC10774283 (part 2 of 2)
